Paper: PMC13524514 (part 2 of 2)
Source: Rummagene, which extracts columns of genes from supplementary tables. Genes are given as human symbols even where the study used another organism, and not in the table's order.

Column: mmc3.xlsx-R180DiZPK_ProteoDA_output-Unnamed_1
Genes (1573): AAAS AAR2 AARS1 AARS2 ABCB7 ABCC1 ABCC4 ABCD1 ABCD3 ABCE1 ABCF1 ABCF2 ABHD12 ABHD16A ABL2 ACACA ACAD9 ACAT1 ACBD3 ACLY ACOT8 ACP1 ACSL3 ACTB ACTN1 ACTN4 ACTR3 ADPGK ADRM1 AFG3L2 AGK AGPAT1 AGPAT3 AGPAT4 AHCTF1 AHCY AHSA1 AIFM1 AIMP1 AIMP2 AIP AK6 ALB ALDH18A1 ALDH1B1 ALDH1L2 ALDH2 ALDH3A2 ALDH7A1 ALDOA ALG1 ALG3 ALG6 ALG8 AMFR AMOT ANAPC1 ANAPC2 ANAPC5 ANAPC7 ANKHD1 ANKLE2 ANKRD17 ANKRD28 ANLN ANP32B ANXA2 AP1B1 AP1M1 AP2B1 AP2M1 AP3M1 AP4E1 APCS API5 APOOL ARAF ARCN1 ARF4 ARF5 ARF6 ARFGEF1 ARFGEF2 ARFGEF3 ARGLU1 ARL1 ARL6IP1 ARL6IP4 ARMC6 ARMC8 ARMC9 ARMCX3 ASCC2 ASCC3 ASNS ASPH ATAD1 ATAD3A ATAD3B ATG9A ATL2 ATL3 ATM ATP13A1 ATP1A1 ATP1A3 ATP1B1 ATP1B3 ATP2A2 ATP2B1 ATP2C1 ATP5F1A ATP5F1B ATP5F1C ATP5F1D ATP5MF ATP5MG ATP5MK ATP5PB ATP5PD ATP5PF ATP5PO ATP6V1A ATP6V1H ATP9A ATR ATXN10 ATXN2 ATXN2L AUP1 AURKA B3GALNT2 B3GAT3 B4GAT1 BNIP1 BOLA2 BRAT1 BRI3BP BSG BTAF1 BUB1 BUB3 BZW1 BZW2 C1GALT1 C1QBP C1orf35 C6orf47 CAD CALU CAMLG CAND1 CAND2 CANX CAPN1 CAPN2 CAPNS1 CAPZA1 CAPZA2 CAPZB CBR1 CBY1 CCDC47 CCNB2 CCT2 CCT3 CCT4 CCT5 CCT6A CCT7 CCT8 CDC23 CDC42 CDC45 CDC7 CDH23 CDIPT CDK1 CDK2 CDK4 CDK5RAP3 CDKAL1 CDKN2A CDS2 CEPT1 CERS1 CERS2 CERS5 CERS6 CFL1 CHCHD3 CHEK1 CHP1 CHPT1 CIAO1 CIAO2A CIAO2B CIP2A CISD1 CISD2 CKAP4 CKAP5 CKB CKMT1A CLASP1 CLASP2 CLCC1 CLCN3 CLCN5 CLPTM1 CLPTM1L CLPX CLTC CLTCL1 CNBP CNN3 CNNM4 CNOT1 CNP COA3 COG1 COG2 COG3 COG4 COG5 COG6 COG7 COG8 COMT COMTD1 COPA COPB1 COPB2 COPE COPG1 COPG2 COPZ1 COQ5 COQ8A COX14 COX15 COX20 COX4I1 COX5B COX6A1 COX6B1 COX6C COX7A2 COXFA4 CPNE3 CPSF1 CPSF2 CPSF3 CPT1A CPVL CRELD1 CRIPT CRKL CSDE1 CSE1L CSNK1E CSNK2B CSRP2 CSTF2 CTNND1 CTPS1 CTTN CUL4B CWC25 CYB5A CYB5B CYB5R1 CYB5R3 CYC1 CYFIP1 CYP20A1 CYP51A1 DAB2IP DAD1 DARS1 DARS2 DCAF1 DCAF11 DCAF13 DCAF7 DCAKD DCD DCTPP1 DCUN1D5 DDB1 DDOST DDRGK1 DDX1 DDX17 DDX20 DDX21 DDX39A DDX3X DDX41 DDX5 DDX6 DECR2 DEGS1 DEK DENND11 DERL1 DGAT1 DGKE DHCR24 DHCR7 DHPS DHRS7 DHRS7B DHX15 DHX9 DIAPH3 DICER1 DIPK2A DIS3 DMAP1 DNAAF5 DNAJA1 DNAJA2 DNAJA3 DNAJB11 DNAJB12 DNAJB6 DNAJC1 DNAJC10 DNAJC11 DNAJC16 DNAJC19 DNAJC25 DOCK1 DOCK4 DOCK7 DOLK DPAGT1 DPM1 DPY19L1 DRG1 DSG2 DSP DSTN DYM DYNC1H1 DYNC1I2 DYNC1LI1 DYNC2H1 DYNC2LI1 DYNLL1 EARS2 EBP ECD ECPAS EDC4 EEF1A1 EEF1E1 EEF1G EEF2 EFTUD2 EGLN1 EHD4 EI24 EIF2B1 EIF2B2 EIF2B3 EIF2B4 EIF2B5 EIF3A EIF3B EIF3D EIF3E EIF3F EIF3I EIF3L EIF4A1 EIF4E EIF4E2 EIF4G1 EIF4G2 EIF4G3 EIF5B ELAVL1 ELMO1 ELMO2 ELMOD2 ELOC ELOVL1 ELP1 ELP2 ELP3 EMC1 EMC2 EMC3 EMC4 EMC7 EMC8 EMD ENDOD1 ENO1 ENPP1 EP300 EPHX1 EPRS1 ERAL1 ERCC6L ERG28 ERGIC1 ERGIC3 ESYT1 ESYT2 ETFA EWSR1 EXOC1 EXOC2 EXOC3 EXOC4 EXOC5 EXOC6 EXOC6B EXOC7 EXOC8 EZR FAF2 FAM114A2 FAM133B FAM162A FAM20B FANCD2 FANCI FAR1 FARSA FARSB FASN FASTKD1 FASTKD4 FASTKD5 FBL FBXO3 FDFT1 FECH FHIP2B FHL1 FHL2 FIGNL1 FIP1L1 FIRRM FKBP8 FLAD1 FLNA FN3KRP FOCAD FRG1 FRYL FTSJ1 FUCA2 FUS FXR1 GABARAPL2 GALK1 GALNT1 GANAB GAPDH GAPVD1 GART GATA6 GBF1 GCDH GCN1 GEMIN4 GEMIN5 GET1 GFPT1 GGCX GHDC GIGYF1 GIGYF2 GK GLMN GLS GMPS GNAI2 GNAI3 GNAS GNB1 GNB1L GNB2 GNPAT GOSR1 GOSR2 GPAA1 GPAT4 GPN1 GPN3 GPR180 GPRC5A GPX8 GRB2 GTF2I GTF3C3 GTSE1 H1-4 H4C1 HACD3 HACL2 HADHA HADHB HAT1 HAUS7 HAX1 HCCS HDAC6 HDHD5 HEATR1 HEATR3 HEATR5A HEATR5B HEATR6 HELLS HERC1 HINT1 HK1 HK2 HLA-A HLA-B HM13 HMOX2 HNRNPA1 HNRNPA2B1 HNRNPA3 HNRNPD HNRNPF HNRNPH1 HNRNPK HNRNPM HNRNPU HOOK2 HPRT1 HS2ST1 HSD17B10 HSD17B11 HSD17B12 HSD17B4 HSD17B7 HSDL2 HSP90AA1 HSP90AB1 HSP90B1 HSPA2 HSPA4 HSPA4L HSPA5 HSPA6 HSPA8 HSPA9 HSPB1 HSPD1 HSPH1 HTT HYCC1 IARS1 IBA57 IDH3A IDH3B IFRD2 IGBP1 IGF2R IKBIP ILF2 ILF3 IMMT INTS1 INTS12 INTS2 INTS3 INTS4 INTS5 INTS7 INTS8 IP6K1 IPO11 IPO13 IPO4 IPO5 IPO7 IPO8 IPO9 IRAK1 IRS4 ITPR2 JUP KARS1 KCTD12 KDELR1 KDELR2 KDELR3 KDSR KHSRP KIAA2013 KIDINS220 KIF11 KIF14 KIF2A KIF5A KIFC1 KNTC1 KPNA1 KPNA2 KPNA3 KPNA4 KPNA5 KPNB1 KRT1 KRT10 KRT14 KRT16 KRT2 KRT5 KRT6A KRT6B KRT9 LANCL1 LANCL2 LARS1 LBR LCLAT1 LDHA LDHB LEMD2 LEMD3 LETM1 LETMD1 LIMD1 LMAN2 LMBR1 LMF2 LMNA LMNB1 LMNB2 LNPK LPCAT1 LPCAT2 LPCAT3 LPGAT1 LRBA LRPPRC LRRC1 LRRC47 LRRC59 LSG1 LSS LTN1 LUC7L2 LUC7L3 LYPLAL1 MAD2L1 MAGED2 MAGT1 MAIP1 MAP2K2 MAP4 MAPK1 MAPK3 MAPRE1 MAPRE2 MARCKS MARS1 MAT2A MAVS MBNL3 MBOAT2 MBOAT7 MCM3 MCM5 MCM6 MCM7 MCMBP MCU MDN1 MED23 MED24 METTL26 MGAT2 MGST1 MGST3 MIA3 MICOS10 MIEF1 MIGA1 MIGA2 MIMS1 MLEC MLST8 MMGT1 MMS19 MMS22L MOGS MON2 MPC2 MPDU1 MPG MPP2 MRFAP1 MRPL14 MRPL16 MRPL37 MRPS12 MRS2 MSH2 MSH6 MSMO1 MT-ATP8 MT-CO2 MT-CO3 MT-ND1 MT-ND4 MT-ND5 MTARC1 MTCH1 MTCH2 MTFP1 MTFR1 MTHFD1 MTHFD1L MTMR1 MTOR MTX1 MTX2 MUL1 MYBBP1A MZT2B NACA NAP1L1 NAPA NAT14 NBAS NBEAL1 NCAPD2 NCAPD3 NCAPG NCAPG2 NCAPH NCAPH2 NCBP1 NCDN NCKAP1 NCLN NDC1 NDRG3 NDUFA10 NDUFA11 NDUFA12 NDUFA13 NDUFA5 NDUFA6 NDUFA8 NDUFA9 NDUFAF3 NDUFAF4 NDUFB1 NDUFB10 NDUFB11 NDUFB3 NDUFB4 NDUFB6 NDUFB8 NDUFB9 NDUFC2 NDUFS1 NDUFS2 NDUFS3 NDUFS4 NDUFS5 NDUFS6 NDUFS8 NDUFV1 NDUFV2 NELFB NELFCD NELFE NEMP1 NF1 NFXL1 NIPBL NIPSNAP1 NKAP NKRF NLRX1 NME1 NME2 NME3 NNT NOC2L NOC4L NOMO1 NONO NOP14 NOP58 NOP9 NOTCH2 NPEPPS NR3C1 NRM NSDHL NT5DC2 NTPCR NUBP2 NUDT16L1 NUP107 NUP133 NUP153 NUP155 NUP160 NUP188 NUP205 NUP37 NUP43 NUP50 NUP62 NUP85 NUP88 NUP93 NUP98 NXF1 OAT OCIAD1 ODR4 OGFOD3 OLA1 OPA1 ORC3 ORC5 OSBP OSBPL3 OSBPL8 OSTC OTULINL OXA1L OXSR1 P4HB PABPC1 PALS2 PAM16 PAN2 PAN3 PANK4 PARP1 PBXIP1 PCBP1 PCBP2 PCMT1 PCNA PCYT1A PDCD2 PDCD2L PDCD6 PDF PDHB PDIA3 PDIA6 PDK3 PDLIM5 PDS5A PDXDC1 PEDS1 PELO PEX1 PEX10 PEX16 PEX19 PEX3 PFKL PFKM PFKP PFN1 PGAM5 PGRMC1 PGRMC2 PHB1 PHB2 PHF5A PHF6 PHGDH PHKA1 PI4KA PIGA PIGK PIGS PIGT PIGU PIGW PIK3C3 PIK3R4 PIP4P1 PKM PLAA PLD3 PLEKHA7 PLK1 PLS3 PM20D2 PMPCB PNMA2 PNO1 POLD1 POLD3 POLDIP2 POLE POLR2B POLR2H POR PPFIA1 PPIA PPIB PPIL4 PPM1F PPM1G PPP1CA PPP1CB PPP1CC PPP2CA PPP2R1A PPP2R1B PPP2R2A PPP2R5A PPP2R5C PPP2R5D PPP2R5E PPP4R3A PPP4R3B PPP6C PPP6R1 PPP6R2 PPP6R3 PRAF2 PRDX1 PRDX2 PRDX3 PRDX4 PRDX6 PREB PRKAA1 PRKAA2 PRKAG1 PRKCSH PRKDC PRMT1 PRMT2IP PRMT3 PRMT5 PRMT9 PRORP PRPF38B PRPF40A PRPF6 PRPF8 PRRC2A PRRC2B PRRC2C PSEN1 PSMA5 PSMB2 PSMC1 PSMC2 PSMC4 PSMC5 PSMD1 PSMD2 PSMD3 PSMD8 PSME3 PSPC1 PTCD3 PTDSS1 PTDSS2 PTPMT1 PTPN1 PTPN12 PTRH2 PUF60 PXMP2 PYCR1 PYCR2 PYCR3 QARS1 QPCTL RAB10 RAB11B RAB14 RAB18 RAB1A RAB1B RAB21 RAB24 RAB29 RAB2A RAB31 RAB32 RAB35 RAB39A RAB3D RAB3GAP1 RAB3GAP2 RAB5C RAB6A RAB7A RAB8A RAB9A RABL3 RABL6 RACK1 RADIL RAE1 RALA RAN RANBP1 RANBP2 RANBP6 RANGAP1 RAP1A RARS1 RARS2 RAVER1 RBBP4 RBBP7 RBM14 RBM22 RBM25 RBM26 RBM33 RBM39 RBM4 RCC1 RCC2 RCN1 RCN2 RDH11 RDH14 REEP4 RELCH RER1 RETREG3 RETSAT RFC2 RFC3 RFC5 RFT1 RGP1 RGPD5 RHEB RHOC RHOG RHOT1 RHOT2 RIC1 RIF1 RIMOC1 RINT1 RIPOR3 RMDN3 RMND1 RNF126 RNF138 RNF170 RNF185 RNF213 RNF26 RNF5 RNH1 RO60 RP9 RPL10 RPL10A RPL11 RPL13 RPL13A RPL14 RPL18 RPL18A RPL19 RPL22 RPL23 RPL23A RPL24 RPL27 RPL27A RPL28 RPL3 RPL32 RPL35 RPL38 RPL4 RPL5 RPL6 RPL7 RPL8 RPL9 RPLP0 RPLP1 RPLP2 RPN1 RPN2 RPP30 RPS10 RPS11 RPS12 RPS13 RPS14 RPS15A RPS16 RPS18 RPS19 RPS2 RPS20 RPS21 RPS23 RPS25 RPS27 RPS27L RPS28 RPS29 RPS3 RPS3A RPS4X RPS5 RPS6 RPS7 RPS8 RPS9 RPSA RPTOR RRP1 RRP12 RTCB RTN3 RTN4 RTRAF RTTN RUVBL1 RUVBL2 SAAL1 SACM1L SAMD4A SAMHD1 SAMM50 SAR1A SARM1 SCAMP3 SCCPDH SCD SCFD1 SCFD2 SCO1 SCO2 SCRIB SCYL1 SDF4 SDHA SEC11A SEC13 SEC22B SEC23A SEC23B SEC23IP SEC24B SEC24C SEC31A SEC61A1 SEC61A2 SEC61B SEC61G SEC62 SEC63 SEH1L SELENOI SERBP1 SESN2 SESTD1 SETDB1 SETX SF1 SF3B1 SF3B2 SF3B3 SF3B6 SFPQ SFXN1 SFXN4 SGPL1 SH3PXD2B SHCBP1 SIPA1L3 SIRT1 SKIC2 SKIC3 SKIC8 SKP1 SLC12A2 SLC12A9 SLC16A1 SLC1A3 SLC1A5 SLC25A1 SLC25A10 SLC25A11 SLC25A12 SLC25A13 SLC25A15 SLC25A17 SLC25A22 SLC25A24 SLC25A3 SLC25A4 SLC25A5 SLC25A6 SLC27A2 SLC27A4 SLC29A1 SLC30A5 SLC30A6 SLC30A7 SLC30A9 SLC33A1 SLC35A3 SLC35B2 SLC35E1 SLC35F6 SLC37A3 SLC38A1 SLC38A2 SLC39A14 SLC39A7 SLC3A2 SLC5A3 SLC5A6 SLC75A1 SLC7A1 SLC7A5 SLC7A6 SLIRP SMC1A SMC2 SMC4 SMG1 SMG8 SMG9 SMPD4 SMU1 SMYD3 SNAP47 SND1 SNRNP200 SNRNP70 SNRPC SNRPD2 SNRPD3 SNRPF SNTB2 SNW1 SNX14 SNX4 SNX7 SOAT1 SORT1 SPCS1 SPCS2 SPCS3 SPNS1 SPTLC1 SPTLC2 SQLE SREK1IP1 SRM SRP14 SRP54 SRP68 SRP72 SRPRA SRPRB SRRM2 SRSF11 SRSF3 SRSF7 SSR1 SSR4 STAG1 STAG2 STARD3NL STAT1 STAT3 STEAP3 STIM1 STIP1 STK11IP STOM STOML2 STRAP STT3A STT3B STX18 STX4 STX5 SUB1 SUMO1 SUN1 SUPT5H SURF4 SV2A SYMPK SYNCRIP SYNGR2 TAF2 TAGLN2 TANC2 TANGO6 TARBP1 TARDBP TARS1 TARS2 TBC1D15 TBC1D5 TBC1D8B TBC1D9B TBCD TBL2 TBX1 TCEAL4 TCOF1 TCP1 TDRKH TECR TELO2 TES TEX264 TFB2M TFIP11 TFRC TGFBRAP1 THADA THEM6 THOC2 THOC3 TIMELESS TIMM21 TIMM23 TIMM29 TIMM44 TIMM50 TIMMDC1 TIPRL TLE1 TLE3 TLE4 TM9SF1 TM9SF2 TM9SF3 TM9SF4 TMCO1 TMED10 TMED2 TMED9 TMEM109 TMEM11 TMEM126A TMEM128 TMEM147 TMEM160 TMEM161A TMEM164 TMEM167A TMEM201 TMEM209 TMEM214 TMEM245 TMEM33 TMEM38B TMEM41A TMEM41B TMEM43 TMEM87A TMPO TMPPE TMT1A TMT1B TMTC3 TMUB1 TMX1 TMX2 TMX3 TMX4 TNPO1 TNPO2 TNPO3 TNRC6B TNRC6C TOMM20 TOMM22 TOMM40 TOMM5 TOMM70 TOP1 TOR1AIP1 TOR1AIP2 TPM3 TPM4 TPP1 TRAFD1 TRAM1 TRIM14 TRIM28 TRIM33 TRIM4 TRIM59 TRIP12 TRIP13 TRIP6 TRMT10C TSC2 TSEN34 TSLIG3A TSLIG3B TSN TSPO TTC12 TTC27 TTC7B TTI1 TTI2 TTK TTYH3 TUBA1B TUBA1C TUBA4A TUBB TUBB2A TUBB4A TUBB4B TUBB6 TUBB8 TUBG1 TUBGCP2 TUBGCP3 TUBGCP4 TUFM TUT4 TXN TXNDC5 U2AF1 U2AF2 U2SURP UBA1 UBA5 UBAC2 UBAP2L UBE2D3 UBE2I UBE2J1 UBE2L3 UBE3C UBE4A UBIAD1 UBR3 UBR4 UBXN1 UBXN4 UCK2 UFL1 UFSP2 UGGT1 UGT8 UMPS UNC13B UNC45A UQCR10 UQCRC1 UQCRC2 UQCRFS1 UQCRH UQCRQ URB2 USO1 USP10 USP24 USP33 USP34 USP38 USP5 USP7 USP9X UTP20 UTP6 VAC14 VAPA VAPB VARS1 VAT1 VCP VDAC1 VDAC2 VDAC3 VEZT VIM VKORC1 VKORC1L1 VMA12 VMA22 VPS11 VPS16 VPS18 VPS26A VPS26C VPS33A VPS35 VPS35L VPS41 VPS4A VPS50 VPS51 VPS53 VPS8 VTI1B WDR33 WDR41 WDR75 WDR77 WFS1 WTAP XPO1 XPO4 XPO5 XPO6 XPO7 XPOT XRCC5 XRCC6 XRN2 XTBD1 XXYLT1 YBX1 YEATS4 YIF1A YIF1B YIPF3 YIPF5 YIPF6 YKT6 YLPM1 YME1L1 YTHDF2 YWHAB YWHAE YWHAG YWHAH YWHAQ YWHAZ ZC3H14 ZC3H15 ZC3H7B ZC3HAV1 ZC3HAV1L ZCCHC17 ZDHHC17 ZDHHC6 ZFPL1 ZMPSTE24 ZNF503 ZNF598 ZNHIT2 ZRANB2 ZW10 ZWILCH ZZEF1

Column: mmc6.xlsx-Sheet_2-Gene_name
Genes (896): AAAS AARS2 ABCB7 ABCC1 ABCC4 ABCD3 ABCF3 ABL2 ACAD9 ACADM ACADSB ACADVL ACSL3 ADRM1 AFG3L2 AGK AGPAT1 AGPS AIFM1 AIMP1 AIMP2 ALDH1L2 ALDH2 ALDH3A2 ALG1 ALG5 ALYREF AMZ2 ANAPC1 ANAPC10 ANAPC2 ANAPC4 ANAPC7 AP1B1 AP1M1 AP2A1 AP2B1 AP2M1 ARCN1 ARF4 ARGLU1 ARHGEF17 ARHGEF2 ARL1 ARMC1 ASCC1 ASCC3 ASPH ASPHD2 ATAD1 ATAD3A ATAD3B ATG9A ATP1A1 ATP1B3 ATP2A1 ATP2A2 ATP2C1 ATP5F1A ATP5F1B ATP5F1C ATP5F1D ATP5ME ATP5MF ATP5MG ATP5MK ATP5PB ATP5PD ATP5PO ATP6V1A ATP6V1H ATR ATXN10 AUP1 B3GALNT2 BAG5 BCAP31 BNIP1 BRAT1 BRI3BP BRIX1 BSG BTAF1 BYSL BZW2 C17orf75 C1GALT1 C1QBP C8orf33 CAD CALU CAND2 CANX CAPN1 CAPNS1 CBY1 CCDC47 CCT3 CCT4 CCT6A CCT7 CCT8 CDAN1 CDC23 CDC5L CDC73 CDIPT CDK1 CDK5RAP3 CDS2 CFAP99 CHCHD3 CHP1 CHST14 CIAO1 CIAO2B CKAP4 CLCN5 CLPTM1L CLPX CLTB CLTC CLTCL1 CMSS1 CNP COA3 COG2 COG3 COG5 COG6 COG7 COG8 COMT COMTD1 COPA COPB1 COPB2 COPE COPG1 COPG2 COPZ1 COQ8A COX20 COX4I1 COX5A COX5B COX6B1 COX6C COX7A2 COXFA4 CPVL CSE1L CSTF2 CTH CTR9 CTSB CUL2 CUL4B CUL7 CYB5R3 DAD1 DAP3 DARS1 DCAF8 DCAKD DCUN1D5 DDB1 DDOST DDRGK1 DDX17 DDX18 DDX19A DDX21 DDX5 DDX52 DERL1 DHCR24 DHCR7 DHX30 DHX9 DIAPH3 DIMT1 DNAAF5 DNAJA1 DNAJA2 DNAJA3 DNAJB11 DNAJB6 DNAJC11 DNMT1 DOP1A DOP1B DPM1 DPM3 DYNC1H1 EARS2 EBP ECPAS EEF1E1 EEF1G EIF2B3 EIF2B4 EIF2B5 EIF2S1 EIF3A EIF3B EIF3E EIF3F EIF3I EIF3K EIF3M EIF4A1 EIF4G2 ELMO2 ELOVL1 ELOVL5 ELP1 ELP2 ELP3 ELP4 EMC1 EMC2 EMC4 EMC6 EMC7 EMD EMG1 EPRS1 ERAL1 ERGIC1 ERLEC1 ESYT1 ESYT2 EXOC1 EXOC4 EXOC5 EXOC6 EXOG FAABTP FAF2 FAM162A FANCI FASTKD4 FBL FDFT1 FECH FHOD1 FKBP8 FUS FXR1 FXR2 G3BP1 GAK GALK1 GALNT1 GANAB GBF1 GCDH GCN1 GEMIN5 GGCX GHDC GHITM GLG1 GNB2 GNL3 GNL3L GOLM1 GOLT1B GOSR1 GOSR2 GPRC5A GRAMD1A GRWD1 GSTK1 H3-3A H4C1 HACD3 HACL2 HAT1 HAX1 HEATR1 HEATR3 HEATR6 HELLS HFE HK1 HLA-A HM13 HNRNPA0 HNRNPA1 HNRNPA2B1 HNRNPA3 HNRNPAB HNRNPD HNRNPDL HNRNPM HNRNPR HNRNPU HNRNPUL1 HNRNPUL2 HOOK1 HP1BP3 HSD17B12 HSP90AA1 HSP90AB1 HSPD1 HUWE1 IARS1 IDH3A IER3IP1 IGF2BP1 IGF2BP2 IGF2BP3 IGSF8 ILF2 ILF3 IMMT INF2 INPPL1 IPO11 IPO4 IPO5 IPO7 IPO8 IPO9 IRAK1 IRS4 ITPR1 ITPR2 IVD KARS1 KATNB1 KIF11 KIF14 KNTC1 KPNA2 KPNA6 KPNB1 KRR1 KRT19 KRT80 KSR1 LARS1 LBR LDHA LEMD2 LEMD3 LETM1 LMBR1 LMF2 LMNB1 LONP1 LPCAT1 LPCAT2 LPCAT3 LRPPRC LRRC10B LRRC59 LSG1 LSM4 LTN1 LTV1 MAD2L1 MAGT1 MAIP1 MAPK1 MARCKS MARS1 MAVS MCM6 MCU MDN1 MGST3 MICOS10 MKI67 MLEC MLLT11 MMS19 MOAP1 MOB4 MOGS MON2 MPDU1 MRPL1 MRPL11 MRPL17 MRPL4 MRPL41 MRPL44 MRPL46 MRPL48 MRPL55 MRPL9 MRPS17 MRPS18B MRPS22 MRPS23 MRPS27 MRPS28 MRPS31 MRPS34 MRPS6 MRPS7 MSH6 MT-CO2 MTCH2 MTDH MTFR1L MTFR2 MTOR MTREX MTX2 MYBBP1A NACC1 NAT14 NBEAL2 NCAPD2 NCAPG NCAPH NCDN NCKIPSD NCLN NCSTN NDC1 NDUFA10 NDUFA12 NDUFA13 NDUFA2 NDUFA9 NDUFAF3 NDUFB10 NDUFB11 NDUFB4 NDUFB8 NDUFB9 NDUFS1 NDUFS2 NDUFS3 NDUFS5 NDUFS7 NDUFS8 NDUFV1 NDUFV2 NELFE NF1 NIFK NIPBL NLRX1 NME3 NOB1 NOC2L NOC4L NOL6 NOP14 NOP16 NOP2 NOP9 NPM1 NR2F2 NRP1 NSF NSUN5 NUCLEOLIN NUP107 NUP133 NUP160 NUP188 NUP205 NUP210 NUP35 NUP37 NUP43 NUP62 NUP85 NUP88 NUP93 NUP98 NXF1 OCIAD1 ODR4 ORC3 OSBPL8 OSTC OTULINL OXA1L P3H1 PAF1 PAK1IP1 PANK4 PCID2 PDHB PDS5A PES1 PEX1 PEX11B PEX19 PFAS PFKL PFKP PGAM5 PGRMC1 PGRMC2 PHB1 PHB2 PHGDH PIGR PIGT PIGW PIP PLAA PLD6 PLEC PLPP6 PNMA1 PNMA2 PNMA6A PNO1 PNPLA2 POLD1 POLR2B POMGNT2 POR PPOX PPP2R1B PPP2R5D PPP6C PPP6R2 PPP6R3 PRB3 PRDX2 PREB PRKAA1 PRKDC PRORP PRPF19 PRPF6 PRPF8 PSAP PSMA5 PSMB2 PSMC1 PSMC4 PSMC6 PSMD11 PSMD14 PSMD2 PSMD3 PSMD8 PTCD1 PTCD3 PTDSS2 PTGES2 PTGES3 PTPMT1 PTPN1 PURA PYCR2 PYM1 QARS1 QPCTL RAB10 RAB11B RAB12 RAB14 RAB18 RAB21 RAB2A RAB5A RAB5C RAB8B RAC1 RAC3 RAD54B RAN RANBP1 RANBP2 RANBP6 RANGAP1 RARS1 RARS2 RBBP7 RBM39 RBM4 RBMX RCC1 RCL1 RCN1 RCN2 RER1 REXO4 RFC2 RFC3 RFC4 RHBDD1 RHOA RHOT1 RHOT2 RIF1 RIMOC1 RIOK2 RIOX1 RNF126 RNF5 RNGTT RNH1 RO60 RPF2 RPL10 RPL10A RPL12 RPL13 RPL13A RPL14 RPL15 RPL17 RPL18 RPL18A RPL19 RPL24 RPL26 RPL27 RPL27A RPL29 RPL3 RPL30 RPL31 RPL34 RPL35A RPL36 RPL4 RPL5 RPL6 RPL7 RPL7A RPL7L1 RPL8 RPLP0 RPLP1 RPLP2 RPN1 RPN2 RPS10 RPS11 RPS12 RPS13 RPS14 RPS15 RPS15A RPS16 RPS17 RPS18 RPS19 RPS2 RPS20 RPS24 RPS26 RPS27 RPS27A RPS28 RPS3 RPS3A RPS4X RPS5 RPS6 RPS8 RPS9 RRP12 RRP1B RSL1D1 RTCA RTL8C RTN3 RTTN RUSF1 SAAL1 SACS SAMM50 SAR1B SCAMP3 SCFD1 SCO1 SCO2 SCYL1 SDF4 SEC11A SEC13 SEC22B SEC23IP SEC61A1 SEC61A2 SEC61B SEC63 SEH1L SERBP1 SESN2 SFXN1 SFXN4 SHMT2 SKIC2 SKIC3 SKIC8 SLC16A1 SLC16A10 SLC1A3 SLC1A5 SLC25A1 SLC25A10 SLC25A11 SLC25A12 SLC25A13 SLC25A17 SLC25A21 SLC25A22 SLC25A3 SLC25A4 SLC25A5 SLC25A6 SLC29A1 SLC2A1 SLC30A7 SLC35B1 SLC37A4 SLC3A2 SLC5A6 SLC7A1 SLIRP SMC2 SMC4 SMPD4 SMU1 SNAP23 SNRNP200 SNRNP40 SNRNP70 SNRPE SNRPF SNU13 SNX1 SORT1 SPCS2 SPCS3 SPTLC1 SPTLC2 SRP68 SRPK1 SRPRB SRSF1 SRSF6 SSB SSR1 SSR4 STEAP3 STIP1 STOML2 STT3A STT3B STX10 STX18 STX5 SUMO1 SURF4 SYMPK SYNCRIP TAP2 TARBP1 TARS1 TBC1D15 TBC1D5 TBC1D9B TBCD TCP1 TECR TELO2 TEX2 TIMM21 TIMM50 TIMMDC1 TLE1 TLE3 TLE5 TM9SF2 TM9SF3 TMCC1 TMCO1 TMED10 TMED2 TMED7 TMED9 TMEM109 TMEM11 TMEM126A TMEM165 TMEM167A TMEM192 TMEM214 TMEM256 TMEM33 TMEM38B TMEM41A TMEM43 TMEM70 TMPO TMTC3 TMX3 TNPO1 TNPO2 TNPO3 TOMM20 TOMM22 TOMM40 TOMM5 TOMM7 TRA2A TRA2B TRAPPC3 TRIM4 TRIP13 TRMT2A TSG101 TSR1 TTC27 TTC28 TUBA1B TUBA1C TUBAL3 TUBB TUBB2A TUBB4A TUBB4B TUBB6 TUBG1 TUBGCP2 TUBGCP3 TUBGCP6 UBA2 UBE2I UBE3C UBE4A UBR4 UFL1 UNC13B UNC45A UQCRC1 UQCRC2 USP16 USP24 USP7 USP9X VAC14 VAMP2 VAPA VAPB VCP VDAC1 VDAC2 VDAC3 VIM VKORC1 VKORC1L1 VPS35L VPS45 VPS4A VPS51 VPS52 WDR26 WDR3 WFS1 WLS XPO1 XPO4 XPO5 XPO6 XPO7 XPOT XRCC5 XRCC6 YARS1 YBX1 YBX3 YIF1A YIF1B YIPF5 YME1L1 YRDC YTHDC2 YTHDF2 YTHDF3 YWHAB YWHAE YWHAH YWHAQ YWHAZ ZC3HAV1 ZW10 ZWILCH

Column: mmc6.xlsx-Sheet_4-191_proteins_included_exclusively_in_V5-selenos
Genes (187): AAAS ALYREF ANAPC10 AP2A1 ASCC3 BRIX1 C8orf33 CAD CDAN1 CDC73 CDK1 CFAP99 CIAO1 CMSS1 CTR9 CUL2 DDX17 DDX18 DDX19A DDX21 DDX5 DDX52 DHX30 DHX9 DIMT1 DNMT1 DOP1B EIF3A EIF3B EMG1 EXOG FUS FXR1 FXR2 GNL3 H3-3A H4C1 HNRNPA0 HNRNPA1 HNRNPA2B1 HNRNPA3 HNRNPAB HNRNPDL HNRNPM HNRNPR HNRNPUL1 HP1BP3 IGF2BP1 IGF2BP2 IGF2BP3 ILF2 ILF3 KARS1 KATNB1 KIF14 KNTC1 KRR1 KRT19 LSM4 LTV1 MRPL1 MRPL17 MRPL46 MRPL48 MRPL55 MRPL9 MRPS18B MRPS22 MRPS23 MRPS27 MRPS28 MRPS34 MRPS7 MTDH MTREX NACC1 NELFE NIFK NOB1 NOL6 NOP14 NOP16 NOP2 NSUN5 NUCLEOLIN PAF1 PANK4 PES1 PFKL PFKP PNMA6A PNO1 POLR2B PRB3 PRPF19 PRPF8 PYM1 RAD54B RBMX RCL1 REXO4 RFC2 RFC4 RIOK2 RIOX1 RO60 RPF2 RPL10 RPL10A RPL12 RPL13 RPL13A RPL14 RPL15 RPL17 RPL18 RPL18A RPL19 RPL24 RPL26 RPL27 RPL27A RPL29 RPL3 RPL30 RPL31 RPL34 RPL35A RPL36 RPL4 RPL5 RPL6 RPL7 RPL7A RPL7L1 RPL8 RPS10 RPS11 RPS13 RPS15 RPS15A RPS16 RPS17 RPS18 RPS19 RPS2 RPS20 RPS24 RPS26 RPS28 RPS3 RPS3A RPS4X RPS5 RPS6 RPS8 RPS9 RRP1B RSL1D1 SERBP1 SNRNP200 SNRNP40 SNRNP70 SNRPE SNRPF SNU13 SRP68 SRPK1 SRSF1 SRSF6 SSB SYNCRIP TARS1 TELO2 TRA2A TRA2B TSR1 TTC28 TUBG1 TUBGCP6 WDR3 YBX1 YBX3 YRDC YTHDC2 YTHDF2 YTHDF3

Column: mmc6.xlsx-Sheet_4-79_common_proteins_in_grouped_and_V5-selenos
Genes (79): ABCF3 AIMP1 AMZ2 ANAPC1 ANAPC4 ANAPC7 AP1M1 AP2M1 ARHGEF2 BYSL CDC5L CDK5RAP3 CUL7 DARS1 DCAKD DNAJA3 EARS2 EEF1E1 EIF2S1 EIF3E EIF3F EIF3I ELP4 EPRS1 EXOC5 FBL G3BP1 GEMIN5 GLG1 GRWD1 HNRNPD HNRNPU HNRNPUL2 IARS1 IRS4 LARS1 MCM6 MRPL11 MRPL4 MRPL44 MRPS31 MRPS6 MSH6 NIPBL NOC4L NOP9 NPM1 NRP1 NXF1 ORC3 POLD1 PPP2R1B PPP2R5D PRPF6 PSMD11 PTCD3 PURA QARS1 RARS1 RBM4 RFC3 RPLP0 RPLP1 RPLP2 RPS12 RPS14 RTCA RTL8C SKIC2 SKIC3 SKIC8 TRMT2A TUBB4A UFL1 USP16 WDR26 XRCC5 XRCC6 ZC3HAV1

Column: mmc6.xlsx-Sheet_5-54_proteins_included_exclusively_in_selenos-V5
Genes (52): ARMC1 ATP1B3 ATP6V1A BNIP1 CLCN5 EIF4A1 EMC4 EMC6 EMC7 ERLEC1 FAABTP GOSR2 HSPD1 KIF11 KRT80 LDHA LEMD2 LMF2 MAPK1 MTFR1L MTX2 NCKIPSD NDUFA12 NDUFB4 NDUFB8 NDUFB9 PFAS PRDX2 PSMA5 PSMC6 PTGES3 RAB21 RAC1 SCAMP3 SDF4 SEC23IP SLC29A1 SLC37A4 SLC5A6 SNAP23 SPCS3 STEAP3 TLE1 TLE3 TLE5 TMED10 TMED2 TMED7 TMED9 TMEM126A TMEM41A VAPB

Column: mmc6.xlsx-Sheet_5-21_common_proteins_in_grouped_and_selenos-V5
Genes (21): BAG5 C1GALT1 COPE EMC1 GAK GOLM1 GOLT1B IRAK1 LRRC10B MAD2L1 MAVS MOB4 ODR4 PGRMC2 PIP POMGNT2 RAB8B RNF126 SLC25A13 SNX1 TOMM40

Column: mmc6.xlsx-Sheet_6-512_common_proteins_in_grouped_V5-selenos_and_selenos-V5
Genes (508): AARS2 ABCB7 ABCC1 ABCC4 ABCD3 ACAD9 ACADM ACSL3 ADRM1 AFG3L2 AGK AGPAT1 AGPS AIFM1 AIMP2 ALDH1L2 ALDH2 ALDH3A2 ALG1 ALG5 ANAPC2 AP1B1 AP2B1 ARCN1 ARHGEF17 ARL1 ASCC1 ASPH ASPHD2 ATAD1 ATAD3A ATAD3B ATG9A ATP1A1 ATP2A1 ATP2A2 ATP2C1 ATP5F1A ATP5F1B ATP5F1C ATP5F1D ATP5ME ATP5MF ATP5MG ATP5MK ATP5PB ATP5PD ATP5PO ATP6V1H ATR ATXN10 AUP1 B3GALNT2 BCAP31 BRAT1 BRI3BP BSG BZW2 C17orf75 C1QBP CALU CAND2 CANX CAPN1 CAPNS1 CBY1 CCDC47 CCT3 CCT6A CCT8 CDC23 CDIPT CDS2 CHCHD3 CHP1 CHST14 CIAO2B CKAP4 CLPTM1L CLTB CLTC CLTCL1 COA3 COG3 COG5 COG6 COG7 COG8 COMT COMTD1 COPA COPB1 COPB2 COPG1 COPG2 COPZ1 COQ8A COX20 COX4I1 COX5A COX5B COX6B1 COX6C COX7A2 COXFA4 CPVL CSE1L CTSB CUL4B CYB5R3 DAD1 DAP3 DCAF8 DDB1 DDOST DDRGK1 DERL1 DHCR24 DHCR7 DIAPH3 DNAAF5 DNAJA1 DNAJA2 DNAJB11 DNAJC11 DPM1 DPM3 EBP ECPAS EEF1G EIF2B3 EIF2B4 EIF2B5 EIF3K EIF3M ELMO2 ELOVL1 ELOVL5 ELP1 ELP2 ELP3 EMC2 EMD ERGIC1 ESYT1 ESYT2 EXOC1 EXOC4 EXOC6 FAF2 FAM162A FANCI FASTKD4 FDFT1 FKBP8 GALK1 GALNT1 GANAB GBF1 GCN1 GGCX GHDC GNB2 GOSR1 GPRC5A GRAMD1A HACD3 HACL2 HAT1 HAX1 HEATR1 HEATR3 HEATR6 HELLS HFE HK1 HM13 HOOK1 HSD17B12 HSP90AA1 HSP90AB1 HUWE1 IDH3A IER3IP1 IGSF8 IMMT INF2 IPO11 IPO4 IPO5 IPO7 IPO8 IPO9 ITPR1 ITPR2 KPNA2 KPNA6 KPNB1 LBR LEMD3 LETM1 LMBR1 LMNB1 LONP1 LPCAT1 LPCAT2 LPCAT3 LRPPRC LRRC59 LSG1 LTN1 MAGT1 MARCKS MARS1 MCU MDN1 MGST3 MICOS10 MLEC MLLT11 MMS19 MOAP1 MOGS MON2 MPDU1 MRPL41 MRPS17 MT-CO2 MTCH2 MTFR2 MTOR MYBBP1A NAT14 NBEAL2 NCAPD2 NCAPG NCAPH NCDN NCLN NCSTN NDC1 NDUFA10 NDUFA13 NDUFA2 NDUFA9 NDUFAF3 NDUFB10 NDUFS1 NDUFS2 NDUFS3 NDUFS5 NDUFS7 NDUFS8 NDUFV1 NDUFV2 NF1 NLRX1 NME3 NOC2L NR2F2 NSF NUP107 NUP133 NUP160 NUP188 NUP205 NUP210 NUP35 NUP37 NUP43 NUP62 NUP85 NUP93 NUP98 OCIAD1 OSBPL8 OSTC OTULINL OXA1L P3H1 PAK1IP1 PCID2 PDHB PDS5A PEX1 PEX11B PEX19 PGAM5 PGRMC1 PHB1 PHB2 PHGDH PIGR PIGT PIGW PLAA PLD6 PLPP6 PNMA1 PNMA2 PNPLA2 POR PPOX PPP6C PPP6R2 PPP6R3 PREB PRKAA1 PRKDC PRORP PSAP PSMB2 PSMC1 PSMC4 PSMD14 PSMD2 PSMD3 PSMD8 PTCD1 PTDSS2 PTGES2 PTPMT1 PTPN1 PYCR2 QPCTL RAB10 RAB11B RAB12 RAB14 RAB18 RAB2A RAB5A RAB5C RAC3 RAN RANBP1 RANBP2 RANBP6 RANGAP1 RARS2 RBBP7 RCN1 RCN2 RER1 RHBDD1 RHOA RHOT1 RHOT2 RIF1 RIMOC1 RNF5 RNGTT RNH1 RPN1 RPN2 RPS27A RRP12 RTN3 RTTN RUSF1 SAAL1 SAMM50 SAR1B SCFD1 SCO1 SCO2 SCYL1 SEC11A SEC13 SEC22B SEC61A1 SEC61A2 SEC61B SEC63 SEH1L SFXN1 SFXN4 SLC16A1 SLC16A10 SLC1A3 SLC1A5 SLC25A1 SLC25A11 SLC25A12 SLC25A17 SLC25A21 SLC25A22 SLC25A3 SLC25A5 SLC25A6 SLC2A1 SLC30A7 SLC35B1 SLC3A2 SLC7A1 SLIRP SMC2 SMC4 SMPD4 SMU1 SORT1 SPCS2 SPTLC1 SPTLC2 SRPRB SSR1 SSR4 STIP1 STOML2 STT3A STT3B STX10 STX18 SUMO1 SURF4 SYMPK TAP2 TARBP1 TBC1D15 TBC1D5 TBC1D9B TBCD TCP1 TECR TIMM21 TIMM50 TIMMDC1 TM9SF2 TM9SF3 TMCC1 TMCO1 TMEM109 TMEM11 TMEM165 TMEM167A TMEM192 TMEM214 TMEM256 TMEM33 TMEM38B TMEM43 TMEM70 TMPO TMTC3 TMX3 TNPO1 TNPO2 TNPO3 TOMM20 TOMM22 TOMM7 TRAPPC3 TRIM4 TRIP13 TTC27 TUBA1B TUBA1C TUBAL3 TUBB TUBB2A TUBB4B TUBB6 TUBGCP2 UBA2 UBE2I UBE3C UBE4A UBR4 UNC13B UNC45A UQCRC1 UQCRC2 USP24 USP7 USP9X VAC14 VAMP2 VAPA VCP VDAC1 VDAC2 VDAC3 VKORC1 VKORC1L1 VPS35L VPS45 VPS51 VPS52 WFS1 WLS XPO1 XPO4 XPO5 XPO6 XPO7 XPOT YARS1 YIF1A YIF1B YIPF5 YME1L1 YWHAB YWHAE YWHAH YWHAQ YWHAZ ZW10 ZWILCH

Column: mmc7.xlsx-Plasmids-Unnamed_2
Genes (5): COX8A EMC2 SEC61B SELENOS SERPINA1
